Gene lists read by software from the paper's tables and supplementary files (Rummagene). Names were converted to human gene symbols, whatever the organism studied; row order is not kept.

Genes (1442): VAMP8, LAPTM4A, OGA, BEX4, DDX39A, IFITM2, ATP5MC2, SZRD1, DNAJC15, SCAND1, PSMB11, RBBP6, MT-CYB, MVP, UXT, OLA1, HAGH, DRAM2, ATP6V0E1, NDUFA12, NAA20, PA2G4, ITGAV, SLC44A2, PNP, ZNF652, HLA-DRA, GADD45GIP1, RBM8A, NGDN, AIP, RPS21, UBLCP1, ARFRP1, ARFGAP2, RBM39, ANXA5, USP9X, BOLA3, TSC22D4, RPL27A, C1orf162, UQCRFS1, SAMSN1, PGAM1, GABARAP, PSME2, NUCLEOLIN, TRAF7, NUDCD2, GPSM3, GADD45B, KLF2, COPZ1, TRAPPC1, SNU13, COQ4, TGFBR3, LMAN2, DAGLA, EEF2, SNRNP40, MED16, RABL6, NDUFAF4, FBXO10, UBC, SAT2, UCP2, CD82, SNRPD3, LAT, HLA-C, PYGO2, UBE2I, LIMS1, DEK, DNAJA3, EXOSC8, HMG20B, DHX36, EIF3I, NDUFAF3, KLRK1, TSPAN32, SDHD, SEC13, TTC1, DPM2, TESPA1, SIRAL2, PSENEN, HENMT1, CDK10, MAP3K21, MRPS35, POLD4, CD300A, MYG1, TMEM134, LDLRAP1, RPL11, AP2S1, TWF2, ENY2, PYURF, CCDC57, TMEM35B, SH2D1A, NICOL1, U2AF1L4, CD84, PREB, ACTN1, WAS, FAM32A, INPP4B, CST3, TUBB, FKBP4, RAD23A, PIK3IP1, RAB1B, GOLGA4, SAR1B, MRPL52, CHCHD10, NDUFB11, ESYT1, SNRPC, BUB3, ARHGAP4, WDR83OS, CORO1A, IST1, PTPRC, FGFBP2, DUSP2, RPS27, LYAR, ERCC1, NEDD8, PDK1, RNF113A, COX17, ISYNA1, MYBL1, PNRC2, EXOSC5, CD3E, TBC1D10C, HNRNPK, NDUFB9, ARPC1B, EGR1, SSBP4, TRMT112, CSNK1D, TTC3, MRPL57, STMN1, PSMB8, RING1, LSM7, LGALS1, PHB1, COX16, STX10, MPV17, LDHA, LRRN3, MRPS24, RPL14, CCT3, BANF1, ZNF292, STK16, REL, TAPBP, POLDIP3, PRDX6, MRPL16, SKP1, AKAP9, MFF, SORL1, CYBA, MRPL38, NSA2, COX7A2L, RNASEH2C, KAT6B, NCOR1, PIM2, FKBP5, ISCU, IMP3, CDC37, CYB561D2, CLPP, MPLKIP, VPS29, SYPL1, RPL22, CNIH1, PPP1R18, PPDPF, AUP1, CBX3, CD99, WDR11, FAAP20, TMSB4X, RESF1, RPS26, UQCR10, AKNA, CD55, CEP350, CREBRF, ROMO1, HSD17B8, PLEKHF1, FCGRT, PSAP, FERMT3, TMEM126B, SPOP, CPA5, RPA1, KHDRBS1, RHOC, HCFC1R1, DDIT4, MT-ND4, SIT1, ARHGEF11, ATP1A1, RAN, RPL10, DCXR, NME3, HSPE1, ZBTB20, THOC3, CMC1, RPS14, ZAP70, NPRL2, RPL36A, HERC1, SYNGR2, CYC1, PUF60, SYNE2, KTN1, CD6, ASF1A, COX6A1, BCL11B, CCT5, ORMDL1, HDAC7, GTF2B, GOLGB1, AGTRAP, STUB1, SPSB3, PHF12, RBM42, PSMC5, EEF1A1, DNPH1, NSG1, ZFP36L2, ANXA2, FYN, TCF7, SRRM1, NUCB1, ENO1, ATP5MC3, TBC1D10A, CD44, METTL26, CHURC1, PTPRCAP, SPINT2, RPL35, PAXX, PACS1, SLC25A39, PCNX1, TMA7, OXLD1, BUD23, ZFP36L1, EIF4H, TMEM230, CCDC107, RPS2, HMGN3, RPL8, TUBA1B, CCDC69, ATP6V0B, JAK1, H3-3B, ACTR3, UQCRH, ZNF706, TXNDC12, SRPRB, RNF5, NMRK1, MMP24OS, APBB1, TIMCC, MDH2, SDHAF3, KMT2E, TRIM4, CAT, RPL27, PSMB5, RPS12, CUEDC2, C15orf61, DYNC1H1, MRPL42, ADSL, SATB1, EEF1D, TFPT, NME2, FUNDC2, OCIAD2, TAF12, EIF2AK2, TTC31, ERCC4, SPCS1, PRPS1, CD52, PKM, NT5E, SAP18, GPR171, KIF21A, STAT5A, SSBP1, MTHFS, ATOX1, MUS81, CD69, COMMD6, AIF1, PNKD, ADRM1, FLI1, NHP2, NARS1, LSM5, FAM110A, B2M, NDUFS8, SNRPB, RBM41, ERH, YDJC, SNRPD1, ERGIC3, FAU, HADHA, SH3YL1, UBN1, MRPL33, NAPA, GAMT, DNAJB12, HPCAL1, DAXX, FAM162A, SYNE1, HELZ, PTRHD1, HSD17B11, CCT6A, KIFAP3, HP1BP3, COPS5, ETFB, SDHC, C12orf57, CLTA, NDUFB6, COX4I1, TAX1BP1, RNF44, NDUFB1, LRP10, MRPS21, PSMF1, CUTA, MRPL36, AK6, EMB, NEK2, WBP1, HTRA2, PABPC1, RPS15A, BTF3, ABRACL, ASH1L, SRSF7, PPM1M, PDAP1, MRPL18, G6PD, MRTFA, MRPL4, KAT8, RHOH, THYN1, RPS3A, A1BG, MRPS33, BET1L, PHF5A, UQCRB, RPL7A, PIGC, MAF1, ZNF683, RAB11B, XAB2, TECR, PRDX5, TALDO1, METTL21A, NOL7, PLIN2, CYB5R3, TMEM179B, MDFIC, RPS23, AK2, ARMH1, MGAT1, HIGD2A, IER3IP1, RAC2, TNFAIP3, FIS1, OSTC, TRAP1, SUMO1, BAG6, TRIAP1, VPS51, SVBP, UBB, LTAP1, POMP, JAGN1, LYSMD2, C1D, FBXL5, CD74, RPL18, HSP90AB1, TMEM160, METTL17, CYB5A, SET, EIF2A, APEH, CNOT6L, SIGIRR, CCT8, ATP5F1D, TMEM141, ERN1, CEBPB, CANX, UTP18, POLR2E, RPL38, ITGB7, GNAS, WASHC1, PCED1B, ARL16, DBNL, MT-ND1, NHERF1, C1orf174, MACF1, DCTN3, AURKAIP1, DNAJC4, PHPT1, MRPS18B, CCNG1, YPEL3, UBE2V1, SLC25A51, LSM2, POLR2J, CITED2, GSTO1, OSTF1, XRCC6, ARID5B, BLOC1S1, CCL5, POLDIP2, CIAPIN1, IDS, HNRNPDL, PCBP2, TAP1, TRABD2A, LYST, ARHGAP15, EEF1G, RORA, SF3A1, DIMT1, CDK13, PLRG1, FARSA, TNFRSF1A, UBE2D2, NKTR, LCK, EOMES, BIRC3, PMM1, ODC1, PTPRA, MT-CO2, LAGE3, GRINA, TTC38, ARAP2, ATP6AP2, TACC1, ARF6, BRMS1, SLC25A5, SELENOH, GTF3A, S1PR5, HLA-F, NGFR, H1-10, MT-ND6, PPP6C, STK4, SEM1, ATP2B1, NDUFA11, C6orf136, SIVA1, PARP10, NDUFAB1, ARPC5, RNH1, MARK3, TMEM126A, FCMR, ADH5, FAM3A, SNRPG, HEBP2, GZMB, RSU1, STK26, PCBP1, MRPL11, PQBP1, RGS19, RABGAP1L, AHCY, BCL2L1, CSTB, COX6C, NDUFB3, SNRPN, LSM6, NBPF14, RTF2, SELENOW, MRPL20, LEF1, NBDY, RIN3, CFAP68, C14orf119, TZMP1, FTL, SDCBP, MRPL3, PSMB3, TIMM10, HLA-DPA1, FYB1, TPD52, CERK, CHMP7, BIN1, PSMA6, RPIA, MAGED2, BBLN, CDIP1, PSME1, ECHS1, RAB5C, ARID4B, GZMM, ACAA2, NIN, ADISSP, ITGB3, OXNAD1, IGSF8, NOB1, TMEM70, SRP9, BPTF, CD8B, GAPDH, TXK, EIF3K, ZNF22, RRAGA, GDI2, SURF1, NT5C3B, PRCP, RNPC3, IMPDH2, MRPS26, SNAPIN, NAGK, CRLF3, MOB4, PPP2R5C, S100A6, POP5, KLF6, ACTR10, DDX56, JUNB, NACA, NRBF2, FKBP2, SLC25A31, GRSF1, RPS6KA3, CCR7, CYB561A3, NIBAN1, PRDM11, PGLS, C16orf54, CCL4, EMC6, RSL24D1, STMN3, DLX2, LDHB, MICOS13, RALA, R3HDM2, TRIM41, KDELR1, ARL8B, ITSN2, ZNHIT3, SEPHS2, RPAIN, SNRPD2, UBE2V2, MSL3, PLD3, THAP7, NDUFB5, PLP2, IMMP1L, TMEM109, RPLP0, GNAI2, SLC25A3, GIMAP7, ITGB1, RPL13A, MT1F, ARHGDIB, POLR1H, TRAPPC5, RPS24, PSMD13, BIRC6, TMEM123, GHITM, MDH1, APBA2, STXBP2, SFPQ, DNAJC8, PNPLA2, MARCKSL1, RPS13, RSAD1, ZFAND1, ALDOA, MAN2B1, PTPN13, AFF4, TRMT1, SPRYD3, RPL12, UFM1, COX20, SELL, AP1M1, SASH3, LAMTOR3, IL27RA, PRRC2C, BRD2, RPP21, PSMB1, ABTB1, RGS10, LTA4H, HLA-DRB1, MRPL34, AKR1A1, SLC35B2, STING1, FCGR3A, CXCR4, INTS11, KRTCAP2, AAMP, SMIM20, TUBA4A, ZNF428, PLSCR3, UQCRQ, CBLB, GPRIN3, CCDC85B, ZNRD2, SNRPF, MICOS10, NPRL3, CALM1, PRDX3, ATG3, RB1CC1, ADGRG1, MAPK1IP1L, CRTAM, RGS3, TATDN1, FTH1, PLAC8, ARL1, NDRG3, COTL1, ATP6V1F, HMGB1, ERP29, DNM2, BSG, RPL39, RBM4, ICAM3, RPL30, UBL7, LYPLA2, SNX6, CHD1, MKRN1, SRSF2, ERAL1, MRPS34, CLSTN1, BRCA2, THOC6, SRI, RPS29, RPL35A, GSS, FLNA, EEF1B2, REX1BD, PSMA5, CAPZA2, DRAP1, SPAG7, SP140, TMC6, RPS19BP1, IMP4, USP11, EGLN2, ARF5, ATP5PB, ANXA11, CD2, CD27, INO80E, HSF1, HINT2, MT-ND5, SETX, DCK, MAD1L1, NDUFS7, RHOT2, VPS28, C9orf78, MRPS12, ASNSD1, ZDHHC12, DCTPP1, LAIR1, RNFT1, BCL2L11, MT1X, CD53, RPL37, ATRX, HDAC2, CCDC88C, TUBB4B, M6PR, NKG7, PPA1, MTIF3, AKR1B1, MIEN1, RAB11A, RPL29, CFAP298, MRPS2, CPNE1, SMARCE1, NDUFS2, YWHAQ, TSPO, RPAP3, BRD9, GSPT1, RSRP1, GYPC, GTF2E2, STMP1, TXNL4A, IDH3G, HNRNPU, CD46, RPL9, NCR3, TRABD, RPL37A, TMSB10, SPOUT1, CX3CR1, BRIX1, COX5A, CCT4, LSM10, SF3B4, HLA-DPB1, ANKRD12, TUFM, CCND3, CDK4, TIMM23, SEC62, MAX, HNRNPF, PPIH, NOSIP, ACO2, EEFSEC, ZBED11, DHRS4, ABI3, ATP5MF, RPS4Y1, GNPDA1, HMOX2, N4BP2L2, VSIR, KMT2A, WNK1, RPS15, RAC1, TMEM14B, CFLAR, S1PR4, YJU2B, PSMD3, COPS3, ETFA, ID2, VPS26C, CYTH4, MRPS6, FKBP1A, RPS8, TRMT2A, OXA1L, ANXA2R, PRDM1, PPP1R7, SH3BGRL3, MFNG, CLNS1A, SELPLG, RPS11, PARP14, FASTKD4, DPP7, ARIH1, RASGRP2, CR2, ICAM2, INTS6, STAT6, TIPE2, PHB2, NDUFA8, COX8A, ARL11, SLC2A3, CABIN1, NSD3, CD244, SLC3A2, ALKBH7, RPS6KA1, RWDD1, MRTO4, ACP1, BEX3, RNF213, NAXE, YIF1B, FLT3LG, PYHIN1, NDUFA9, BACH2, CCS, TMEM106B, FAM174C, PSMD9, OPHN1, TXN2, CYCS, CDK17, NUFIP2, PCSK7, PPP1R11, KPNA3, AOAH, PGK1, BTG1, SAE1, SETD5, ATP5PF, PPCS, FGR, RABAC1, DNAJC19, MYL12A, ZFP36, TRAF1, CD7, BCKDHA, TIMM13, TPST2, ANKRD36C, AHNAK, TC2N, RGCC, CCNL1, PGS1, GZMA, EIF6, RPL28, TXNDC17, RPS28, MPHOSPH6, ENOPH1, SETD2, GCC2, SMCHD1, SNF8, TBCB, DNAJA1, GPR183, STIP1, TLE4, RAB5IF, CD3D, NCBP2, NIPSNAP1, GLRX, COX14, BZW2, CHD3, RPL17, BZW1, SOCS1, GNPTG, LIMD2, CLEC12A, IRF7, SERINC1, SAT1, NDUFA3, VPS25, WASHC3, PTK2, FMNL1, ATP2B4, KMT2C, SON, CREBBP, DECR1, ARLN, MAPRE1, CCT2, UBE2L6, SLF1, NIFK, TES, ANTKMT, RTN4, CDK2AP2, GET4, LSM3, UBA52, DEF6, RPS27A, DHPS, NPC2, HSPD1, RNASET2, VBP1, ANKRD10, PET100, ELP5, TXNIP, RGS14, ARHGAP9, NDUFC1, FBL, TMEM256, MALT1, UQCC2, PDCD5, ABLIM1, USP51, SMG1, ARHGAP1, GTF2A2, C11orf98, ITGA4, SNRPE, MT-ATP6, MOAP1, ARL2, APEX1, CD248, CTCF, ATP6AP1, MT-CO1, ATP5F1B, EPC1, PIK3R1, RNF138, FMC1, NDFIP1, CRTC2, METTL23, AKR1B10, PGD, YWHAH, SUCLG1, TRAPPC11, PSMD6, NUDC, TOB1, ANAPC13, ACTB, TRAPPC4, ARID1B, CCDC124, NDNF, ERVK3-1, PSMD8, NENF, EPB41, STIM1, CD5, DUSP21, UBE2N, DDOST, CD247, MYLIP, FARSB, QRICH1, NUDT16L1, SH3BP1, HLA-DRB5, RBIS, HAX1, PRMT1, LIPA, ARL4C, IFI16, CLIC3, UBE3A, TMIGD2, C19orf53, PRSS23, IER2, VDAC2, BCAP31, IDH3B, FOS, SF3A2, TBCA, CAPZB, RNF19A, NOA1, GPX4, HSPA8, SSR2, FBXL15, RPL32, TEX264, IFRD2, ATP5ME, BRD10, SKP2, NCOA7, HMGN1, MYO1F, PRKD2, GPAA1, MAPK1, CD37, MZT2B, ANKRD11, TMEM14C, ZYX, CARS1, MRPS22, DENND2D, RPL34, EPHX2, NOP10, RASSF1, CHTF8, RTRAF, TIGIT, TVP23B, HSP90AA1, CST7, ZBTB38, STT3B, ARHGAP45, RPL6, GNG5, EVL, ATXN10, GNB1, PRPF8, FBXO44, RPL5, ISCA2, SMARCC1, ATP6V0C, FNBP1, URM1, GZMK, GALM, INPP5D, HNRNPLL, PTMA, MRPL27, ACAA1, METAP1, WDR1, PLEKHB1, CCAR2, PTP4A2, NDUFB2, CACYBP, ZNF221, SDR39U1, CISH, MRPS18C, MYH9, GNLY, HSD17B12, MRPL43, SRGN, SH2B1, IFITM1, ATP5F1A, RER1, C1orf52, OCIAD1, ALG3, NXT1, RRP7A, TOMM5, COPE, RPS7, USP5, VDAC3, RASSF7, NINJ1, RXRB, MRPL51, EIF1B, NME4, NDUFA13, CCT7, ANXA6, C1QBP, ELOC, AKR7A2, TRAPPC6A, PNISR, EIF3A, NDUFB4, EIF3M, TMEM243, ILF2, BOD1L1, DIAPH1, SIRPG, UBE2E1, APOL3, AQP3, ATP11B, EML4, FAS, PRMT2, RCN2, RAB7A, PAIP2, ECH1, ENSA, VTA1, GPS1, SUCLA2, SMDT1, DDX17, COA5, ATP5MC1, NUCB2, HARS1, NR3C1, ACTG1, SAP30BP, DPF2, DMAC1, NPEPPS, MAPK11, RDH14, LEPROTL1, PPT1, RAP1B, ATP5F1C, RSL1D1, SAMD3, ETS1, IQGAP2, NPM1, CNPY3, DDT, MAT2B, RUNX3, TFRC, UBAC2, SGF29, NUTF2, BABAM2, ZNF146, BTF3L4, UTRN, RHOG, PHF1, PSMC4, ACADVL, NAP1L1, SUSD3, CSK, HNRNPL, HNRNPM, SMPD1, CYTH1, CD164, NSUN5, NOP16, TUBB1, SEC61G, LIME1, AKAP13, ORMDL3, PIM1, EIF3H, WDR77, TMBIM1, UBXN1, LSM4, CPSF7, NELL2, TNFRSF25, CTNNB1, RGL4, EIF2D, CIB1, TMED9, ST13, PNRC1, AHSA1, DGKA, SRRM2, LCP2, TNRC6B, PRKCH, PTPN6, PRDX2, SUPT3H, PRDX1, HLA-DQA1, WIPF1, YWHAZ, SHFL, MEA1, RASSF5, MRPL46, CYBC1, PFDN2, NAA60, UBQLN2, VAMP5, PPP2R1A, HIKESHI, ATXN1, RPL23, CIAO2B, QTRT1, IKZF3, ZBTB7A, DAD1, UBE2K, CISD3, NDUFV2, TSPAN14, NOP2, XRCC1, MAGOH, KANSL1, CALCOCO2, TRMT11, RPL19, EMD, LY9, GDI1, MYC, PCM1, SRP19, CYTIP, TAP2, MT-ATP8, ARID1A, HLA-B, MRPL37, DSTN, BCAS4, DPM3, LBH, IL16, GIMAP1, EWSR1, PPP4C, TRAF3IP3, FIBP, HAUS4, PCMT1, TTC19, AAK1, GIMAP6, POLR2L, ARHGEF1, NDUFS3, GID8, MTLN, MAL, MAP3K2, TLN1, MTCH1, ICE1, NT5C, PXN, IL7R, PDCD7, SERTAD1, ADI1, CD320, MLST8, MRPL44, SPON2, DYNLL1, THAP4, PDCL3, ATP6V0E2, TOMM22, EIF4E, RPS5, HSPB1, KLRG1, TAGLN2, VPS4A, SRSF5
Column: 41590_2025_2412_MOESM7_ESM.xlsx-DGE_CD8_MSvsCtrl-Unnamed_0

Genes (1398): SRRM2, PARP14, BACH2, CYB5R3, PPDPF, SEC62, CD69, TXK, EEF1A1, DPM3, SF3B4, DIAPH1, NDUFA11, CD44, SDHD, AUP1, PRDX6, LY9, SNRPC, PNRC2, MAT2B, NUDC, PSMB5, CLSTN1, COMMD6, FARSA, RPLP0, CYBC1, C9orf78, PTPRC, RWDD1, PAIP2, PNISR, ZAP70, HADHA, PHF1, HARS1, SYNE1, ATP6V0E2, NICOL1, SF3A2, UBL7, SRP19, HDAC2, ACAA2, FBXL5, NDUFS3, ARL4C, TMEM126A, TMEM35B, MRPL16, STMN1, SRP9, TC2N, RABL6, PPA1, RPS3A, HSPB1, NPC2, RRAGA, PCSK7, VBP1, TMEM106B, BRMS1, TBC1D10A, RPS7, ANXA11, TRAP1, PPP4C, NDRG3, NSUN5, PYHIN1, NDUFB4, GPR183, TAP1, CBLB, ENSA, CST7, CD55, SELPLG, OXNAD1, LSM5, TSC22D4, SLC25A5, MAGED2, SZRD1, CX3CR1, XRCC1, FAS, IDH3B, ARFGAP2, SPON2, RBM42, FCGRT, IGSF8, AHCY, CYTH1, CDK4, TECR, FCGR3A, ARID1B, TIMM13, HSD17B11, RTF2, WNK1, SATB1, RNF44, ARHGAP4, HMGN1, MOAP1, HLA-C, CD244, HNRNPU, RHOC, DDX39A, TRIM4, MRPL33, DGKA, NDUFB1, PSMB3, TSPO, TIMM10, RGS10, PDK1, MRPS26, NAGK, ENY2, PPT1, KRTCAP2, MRPL27, RPS12, ADRM1, ACTR10, HERC1, YWHAH, MOB4, EIF3M, MRPL3, SLC25A39, DENND2D, SP140, GAPDH, DEK, PIGC, SMPD1, GNPDA1, PDCD7, B2M, CCNL1, SNF8, PPP1R11, ENOPH1, ZNHIT3, TUBB, ARHGEF1, VPS25, SDHC, RPL8, CD6, HEBP2, BRIX1, RPAIN, MGAT1, MAPRE1, CALCOCO2, GNAS, MRPS21, ISCA2, TRAPPC6A, SNX6, MYBL1, RPP21, PSMC5, EIF2D, COX17, NIBAN1, MMP24OS, TBCA, PSMB8, TIMCC, HNRNPF, SRRM1, SNRPN, PTRHD1, CYC1, ORMDL3, CD84, LYPLA2, BBLN, CD7, PCNX1, FCMR, ROMO1, SUCLG1, TUFM, RBBP6, TTC38, RGS3, DCK, GZMM, EGLN2, TPST2, LIMD2, SAT2, EML4, NT5C, AAMP, PRRC2C, FTL, KLF2, SAT1, PSMD13, A1BG, MRPL20, NPRL2, SETD2, BOLA3, MT-ATP6, REL, ADH5, TBC1D10C, TRMT112, DNAJB12, SET, DDX56, UQCR10, RAB7A, IFITM2, LAT, FKBP1A, CD74, RPS6KA3, ANXA5, PPIH, RAC1, GRSF1, BZW1, MPHOSPH6, WDR1, RAB5C, TRABD2A, KLRG1, ERGIC3, MLST8, ILF2, RPL13A, BANF1, MT-CYB, FKBP4, PGS1, EEF1D, FLNA, ADI1, DHRS4, CCT5, FGFBP2, CUTA, RAB1B, VPS26C, PGAM1, MAF1, PPP2R5C, FAM32A, MAL, PLIN2, NIFK, RNF138, FNBP1, CCT7, AKR1B1, KIF21A, PRDX2, CARS1, TMEM14B, DHPS, CYB5A, TMEM243, NDUFA8, MED16, RHOH, GZMA, ZNF428, COX14, INTS11, ERP29, FBXO44, RSU1, OCIAD2, HMG20B, LSM2, TWF2, RPS27, COQ4, H1-10, PLAC8, TACC1, DDIT4, RPS5, STX10, PMM1, MTHFS, CREBBP, ZNF706, THYN1, CSK, POLDIP3, MFF, SRSF2, NDUFA9, PAXX, POMP, ANKRD36C, ECH1, MRPL11, GIMAP1, SDCBP, STING1, AIP, PPM1M, ACAA1, TUBA1B, COX7A2L, SAMSN1, ODC1, SGF29, TRIAP1, PRKCH, SMDT1, TRMT2A, ATP5F1C, NHP2, NAPA, RAD23A, UXT, SLC35B2, GOLGB1, FAU, FMNL1, UQCC2, SMCHD1, LMAN2, MT-ATP8, TRAPPC4, CACYBP, ALG3, ATP5MC3, DEF6, NDFIP1, HLA-DPB1, RTRAF, CD3D, C1QBP, PPP1R7, SRGN, SIT1, CCDC88C, CSTB, RPL14, BZW2, ELOC, IMP4, MT-ND1, RPS23, CCL5, AOAH, ARHGAP1, TMEM141, BTF3L4, EEF1G, DYNLL1, NSG1, CDK2AP2, TAX1BP1, POLR2E, SUMO1, NUCB2, ERVK3-1, ERH, LAIR1, GOLGA4, CCL4, KAT8, MAD1L1, POLR2J, VPS29, TRAF7, RPL37, SAMD3, ITGA4, ACTN1, CORO1A, FKBP2, C11orf98, YDJC, RXRB, NUTF2, FIBP, ZNF683, KTN1, IRF7, OSTC, RNF19A, YPEL3, ZNF22, TIGIT, ERAL1, DRAP1, NDUFC1, OCIAD1, NCOA7, MT-ND5, DUSP2, SYNE2, RPL10, PRMT2, SDR39U1, PDCD5, PTPRA, LRP10, ARHGDIB, ATP5ME, NUDT16L1, KAT6B, HSPE1, CCT6A, DNAJC8, COPE, RAB11A, MAX, LCK, CLIC3, SNRPB, INPP5D, PCBP1, FAM162A, VAMP5, MDH2, PSME2, STAT5A, ATP6AP2, UCP2, NOP2, APBB1, ICE1, CANX, NINJ1, TXN2, TZMP1, POLD4, ZBTB20, PSMA5, CUEDC2, WASHC1, CCT2, ACADVL, USP5, RAP1B, LTAP1, CALM1, PGK1, PPCS, MUS81, FIS1, ATP5F1B, NEDD8, EVL, RPS15, STIM1, PRCP, CCDC69, CLPP, SMARCE1, ESYT1, SUSD3, NELL2, HDAC7, RGCC, C1orf162, C14orf119, PCBP2, RUNX3, ISCU, VSIR, HIGD2A, SCAND1, CD82, NSA2, ETFA, SH2D1A, FAAP20, RPL28, NOP10, RPL39, YWHAZ, TMSB4X, LAPTM4A, PYURF, ZDHHC12, RPL19, PRMT1, RHOT2, MRPL52, OSTF1, NUCB1, COX5A, ATP5MC2, ACTB, SNRPD1, CPSF7, GDI1, HMGN3, GABARAP, PSMB1, HAGH, MT1F, GLRX, POLR1H, YIF1B, ARID1A, UBE2I, CISD3, LSM6, RPS4Y1, NAA20, BRD9, CRLF3, DNM2, SVBP, CRTC2, PSMD9, NPM1, EWSR1, OLA1, GSPT1, NAXE, GALM, ZNF292, OXLD1, NME3, GTF2E2, FASTKD4, IL7R, IL27RA, DIMT1, ADGRG1, MAN2B1, ETFB, MACF1, RPL11, RPS24, CST3, ZBED11, MRPL38, PDCL3, RASSF1, ANKRD12, NOA1, NDUFB2, CYTH4, ANAPC13, ENO1, DPM2, NMRK1, ASNSD1, BUD23, ZBTB38, BOD1L1, BTG1, FOS, SFPQ, UBE2L6, PFDN2, NXT1, UBA52, KANSL1, MRPS6, YJU2B, BIRC3, ANXA6, SIVA1, BTF3, PLP2, DNAJC19, DNPH1, MT-CO1, RASSF5, CCDC124, HAUS4, TUBA4A, STK26, NOL7, SSBP4, AGTRAP, LEPROTL1, CFAP68, MYLIP, C1D, RPL9, SRSF7, NUDCD2, CCDC107, APEH, SLF1, GCC2, FLI1, EMB, RDH14, PLEKHF1, CD99, EPB41, CLTA, CCR7, MYH9, CLNS1A, HSPA8, PNP, STMP1, ETS1, RB1CC1, MYO1F, NME4, CMC1, RPL35A, ZNF146, VAMP8, ARIH1, RPL37A, CD46, KMT2A, UBQLN2, AKR1A1, HLA-F, CIB1, ST13, SEM1, SNRPF, AHNAK, SPRYD3, RPL34, NKG7, HLA-DRB5, PIK3IP1, NDUFV2, DCTN3, TXNDC12, SAE1, STK4, CYB561D2, SPINT2, INO80E, RABAC1, SSBP1, BCKDHA, SUPT3H, CD5, AURKAIP1, RPS26, CDK10, APOL3, MAPK1, ZNRD2, TMED9, RASSF7, UTRN, TEX264, LIPA, WIPF1, MDFIC, C15orf61, MAPK1IP1L, PET100, MICOS10, CD3E, PDAP1, COX20, MAP3K2, UBC, SSR2, KMT2C, BLOC1S1, CCT8, PPP2R1A, EEF1B2, BIN1, FYB1, CDK13, ITGB1, IMMP1L, CDC37, NRBF2, RHOG, EIF4H, TXNDC17, TNFRSF1A, RPS13, KMT2E, NAP1L1, ARAP2, ADISSP, VDAC2, UBE2E1, GNB1, MARK3, FGR, SDHAF3, NDUFS8, SLC2A3, CHCHD10, CD164, MRPS2, ELP5, AKR7A2, RBM4, PACS1, PPP1R18, DMAC1, SLC25A3, STT3B, MRPS18C, GNPTG, ARL16, NBDY, TGFBR3, SRSF5, GRINA, ABLIM1, GADD45GIP1, ARID5B, SKP1, CNOT6L, GTF3A, HLA-B, ATP5MF, NR3C1, TAPBP, ATP5PF, SH3BGRL3, PHF5A, ORMDL1, ATP6V0B, JUNB, NDUFAB1, TRAF3IP3, MRPL51, ASF1A, RPA1, GPRIN3, NACA, MIEN1, LSM7, CD320, MKRN1, DAXX, CYTIP, RABGAP1L, TMEM134, TMIGD2, PREB, TXNIP, NDUFS7, TTC3, BET1L, ISYNA1, RASGRP2, MTLN, TATDN1, MYG1, LSM3, KLRK1, C12orf57, RPS14, HNRNPL, CSNK1D, BCAP31, MEA1, MRPS18B, RPS27A, ATP5F1D, CNPY3, AKAP9, TMC6, NUCLEOLIN, SEPHS2, M6PR, DCXR, ERCC1, NT5E, GPR171, CFLAR, AIF1, NENF, R3HDM2, ATP5MC1, SELENOW, RPL23, ARL1, UBE2V1, EGR1, ATRX, SNU13, PSAP, THAP4, MT-ND6, RPL35, HLA-DQA1, THOC3, JAK1, CDIP1, ARL8B, NDUFAF4, MRPS34, PQBP1, RPL27A, VPS28, RNPC3, AK6, PIM2, CIAO2B, TLN1, RER1, HIKESHI, STMN3, CXCR4, RPL7A, C16orf54, VPS4A, PXN, GTF2A2, ARMH1, PRPF8, SPCS1, DPP7, RNFT1, TMEM126B, RPS11, RPS2, CCDC57, NPRL3, S1PR4, SETX, SLC44A2, PRDX5, GSS, CITED2, NDUFB11, ARHGAP15, PHB1, EEFSEC, HSP90AB1, FAM3A, COX8A, MRPL4, ITGB7, TMEM123, SUCLA2, PYGO2, GTF2B, RPL29, GPAA1, RBIS, PGD, ITSN2, RBM39, AP2S1, SAR1B, BEX3, TTC1, ADSL, UBE2D2, EMD, CTCF, FAM174C, EXOSC8, LAGE3, RAB5IF, TFPT, UBE2V2, METTL21A, TESPA1, RNASEH2C, TMA7, RING1, ARF5, USP9X, STAT6, PIM1, EPHX2, DSTN, FYN, PRDX3, N4BP2L2, PHB2, NME2, ANKRD10, TMSB10, SNRPG, OXA1L, MARCKSL1, HSD17B12, MDH1, GNAI2, RPL17, RSAD1, CABIN1, HLA-DPA1, SMG1, BABAM2, ECHS1, CNIH1, VDAC3, ACP1, COX6C, DNAJA1, BEX4, UQCRFS1, EIF3I, FMC1, ARHGAP9, PLRG1, RNF213, LDHB, UBLCP1, MRPS35, NCBP2, IDH3G, MRPL36, RGS14, BIRC6, CHD1, UBAC2, RSL24D1, TCF7, RPL27, STUB1, BCL11B, NPEPPS, PSMF1, SH3BP1, CRTAM, IMPDH2, PTP4A2, ATP6V0E1, PSMD8, MSL3, LIME1, HTRA2, RNASET2, GZMK, KIFAP3, POLR2L, USP11, POP5, RGL4, CTNNB1, U2AF1L4, AKAP13, CPNE1, PSMD3, PSME1, GADD45B, EIF2AK2, AFF4, ZYX, LTA4H, SIRAL2, METTL26, STK16, PSMA6, AHSA1, PNKD, SPSB3, MRPL57, BPTF, IFI16, RPL22, POLDIP2, PRSS23, CHTF8, ATP5PB, DNAJA3, EXOSC5, EPC1, TMEM230, RAB11B, WBP1, DDOST, GDI2, IL16, GNLY, NOSIP, PLD3, IER3IP1, IDS, UQCRH, NCR3, LDLRAP1, NCOR1, FERMT3, MRPS24, QTRT1, ACO2, TSPAN14, TRABD, RPS6KA1, FLT3LG, INTS6, SASH3, LBH, BSG, THAP7, CHD3, CCNG1, MT-ND4, RCN2, RGS19, UQCRQ, COX4I1, ACTR3, NDUFA13, RSRP1, DRAM2, PSMC4, KHDRBS1, RPAP3, NDUFA3, ZBTB7A, CAPZB, STXBP2, GID8, GPS1, AAK1, SF3A1, PRKD2, TAF12, DYNC1H1, S1PR5, GNG5, MRPS12, TNFRSF25, TRAF1, WASHC3, SLC3A2, ANKRD11, SRI, DECR1, HAX1, HP1BP3, CD300A, MALT1, PTPN6, PCM1, CBX3, GIMAP7, SEC13, TMEM160, RRP7A, ATXN10, RAC2, SPOUT1, ARF6, MRPL46, CAT, METAP1, ATP1A1, TMEM109, MICOS13, CD8B, OGA, HNRNPK, PRPS1, TMBIM1, TMEM70, DNAJC15, MRTFA, DBNL, GZMB, HNRNPDL, PNPLA2, AK2, EOMES, MT-CO2, CCT4, ARL2, SERINC1, ATP6AP1, RPIA, LSM10, LGALS1, LDHA, SAP30BP, TIPE2, SURF1, PCMT1, TNFAIP3, RPS19BP1, HSD17B8, GIMAP6, SYPL1, SAP18, HPCAL1, KPNA3, FKBP5, MRPL37, CFAP298, HMOX2, ARPC1B, PPP6C, EIF3H, HSF1, TLE4, NSD3, UBE2N, UBB, MZT2B, EIF3A, MRTO4, CREBRF, TTC19, MTCH1, RPS8, MAGOH, ATP11B, CEBPB, EIF3K, ANTKMT, FUNDC2, VPS51, C6orf136, BAG6, RSL1D1, CISH, BUB3, CHURC1, JAGN1, ALDOA, NOP16, ZFP36L2, HELZ, RORA, TOMM5, SEC61G, LRRN3, MYC, LCP2, SNRNP40, ARFRP1, SIGIRR, CAPZA2, NIN, SNRPD2, APEX1, TALDO1, RPL36A, PSENEN, ABI3, MRPS33, CD37, ARPC5, PIK3R1, XAB2, CYCS, ARHGAP45, PRDX1, RPL12, RALA, FARSB, VTA1, FBXL15, AQP3, CCDC85B, ATG3, NDUFS2, LEF1, DDT, ANXA2, URM1, TNRC6B, GYPC, PTPRCAP, CD52, LSM4, NDUFAF3, ATP6V1F, RPL5, CD27, SELENOH, MTIF3, NOB1, CCT3, CHMP7, KDELR1, EIF1B, YWHAQ, MFNG, SRPRB, ATP6V0C, RPS29, SON, ICAM2, UQCRB, NDUFB5, ALKBH7, EIF2A, DDX17, METTL17, PLEKHB1, TOMM22, RPL32, UFM1, HLA-DRA, NKTR, SNRPE, TMEM179B, TMEM14C, TIMM23, PARP10, FBL, PLSCR3, NARS1, PABPC1, RIN3, GET4, MPLKIP, ERN1, SELL, COX6A1, ZFP36L1, CPA5, COPZ1, PGLS, HENMT1, SETD5, NBPF14, EEF2, TAGLN2, CCND3, PHPT1, IQGAP2, BRD10, GPSM3, ATP5F1A, COPS3, DAD1, HNRNPLL, DCTPP1, GPX4, BRD2, MT1X, TUBB4B, MRPL18, CCS, RPS28, FAM110A, ATXN1, TSPAN32, PSMD6, HLA-DRB1, MVP, SPOP, RNH1, UTP18, PKM, PA2G4, CIAPIN1, IER2, SYNGR2, KLF6, ZFP36, SNAPIN, NT5C3B, STIP1, SHFL, ASH1L, C1orf174, SH3YL1, TRAPPC5, UBXN1, NDUFB9, ARLN, CCAR2, RESF1, TOB1, MYL12A, CD2, C1orf52, UBN1, SERTAD1, TVP23B, COA5, WDR77, ZNF652, CYBA, BCAS4, TMEM256, RPL6, COX16, ACTG1, TXNL4A, ABTB1, PRDM1, SIRPG, AP1M1, SMARCC1, DNAJC4, RPS15A, ATP2B4, S100A6, IKZF3, C19orf53, LYAR, CD248, SH2B1, PCED1B, NDUFB3, ANXA2R, EIF6, IMP3, PTMA, AKNA, MRPL34, DPF2, SNRPD3, CD247, FTH1, RPL18, NUFIP2, CERK, RBM8A, CDK17, ATOX1, CYB561A3, NAA60, G6PD, IST1, EIF4E, LIMS1, LAMTOR3, METTL23, UBE3A, SORL1, NDUFA12, HINT2, RPL38, EMC6, GHITM, NDUFB6, SMIM20, COPS5, BCL2L1, RPS21, HNRNPM, LYST, TPD52, QRICH1, WDR83OS, ICAM3, HCFC1R1, HMGB1, REX1BD, WAS, COTL1, MPV17, ID2, NHERF1, TRMT1, H3-3B, TRAPPC1, SPAG7, HSPD1, DHX36, RPL30, ABRACL, TBCB, INPP4B, ATP2B1, TES, RNF113A, IFITM1, RNF5, RTN4, ARID4B, NIPSNAP1, PUF60, ZFAND1, PNRC1, RAN, APBA2, THOC6, CEP350, HSP90AA1, LYSMD2, NGDN, IFRD2, CD53, XRCC6, GAMT, GSTO1, MRPL43
Column: 41590_2025_2412_MOESM7_ESM.xlsx-DGE_CD8_MSvsCtrl-gene

Genes (384): CDKN1B, EIF4B, TESPA1, DUSP2, EGR1, SERP1, RPL11, DNAJC15, IFITM2, ANP32B, LGALS1, FLT3LG, GNLY, ITGB2, RPS6, RPS17, IFI27L2, CD8B, RPL29, G3BP1, CLIC1, GAPDH, KLRB1, SRSF5, LYAR, RPL17, APOBEC3G, TYROBP, GABARAP, KLF2, GZMK, AMD1, ARHGAP15, HLA-DQB1, MT-ND3, ZNF683, LCK, RPL36A, EIF3E, MS4A6A, FCER1G, RPRD1B, CCL5, DDX39A, EIF3D, HLA-DQA2, RPS5, PLEK, S1PR1, NME2, IL32, CHCHD2, RPS4Y1, IER2, MT-ND1, PLAAT4, NACA, CCL4, RPL37A, CST7, RESF1, HLA-DMA, CNN2, SMDT1, RPL6, RPL4, RPS23, MYH9, TRADD, JUNB, PTPRC, RNF130, LYZ, ABHD14B, MT-ND6, CDK13, LST1, HSP90AA1, RPS10, GNAS, ANXA1, SPOCK2, PIM1, RPS16, FDFT1, RPL5, PAXX, HSPB1, UXT, CTSB, RPLP0, DDX3Y, ARF4, PPP1R15A, C1QB, DDOST, SNRPD3, CTSW, CYBA, RPL18, CD6, PRPF40A, SAMD3, FKBP11, GTF2A2, ARL6IP5, NR1D2, TNFAIP3, FOS, TMEM107, DUSP1, GMFG, CISH, RBM39, TMSB10, SERTAD1, CDC25B, FBL, JUND, HOPX, HLA-DRB1, RPL22, SKAP1, PIK3CD, ALKBH7, PSAP, TRABD, SNX17, GBP5, SUN2, TIMP1, AHNAK, PIM2, YWHAH, MT-CYB, KPNB1, RPS12, UBE2D2, PRF1, MED10, CCT7, NSA2, NPM1, ITM2A, TGFB1, DNMT1, PLSCR3, CST3, CD14, ANXA6, CXCR3, GZMM, SPTAN1, CHST12, XCL2, CXCL16, EOMES, CLIC3, RPS3A, ELOVL5, CD7, CTSC, DDX5, RPS29, VPS51, RPL24, MAP2K2, RPS13, ID2, PTPRCAP, IL27RA, EFHD2, EIF1B, FCER1A, RPL18A, CD68, BTG2, RPL30, CDC42SE2, H1-10, EEF2, AQP3, RPL10, INPP4B, SLFN5, DDT, MYC, INTS6, PHB2, RUNX3, NPC2, SPCS2, FTH1, ATP5F1E, HLA-A, USP10, CTSZ, CXCR4, ITGB1, DDIT4, COX6B1, CEBPD, RPL12, BCL11B, HLA-F, GZMA, FCGRT, IFITM3, C12orf75, SAT1, PAFAH1B1, RPL8, STING1, HEXIM1, PABPC1, CD2, LITAF, IL7R, NKG7, RPS26, URI1, TUT4, C1QC, TXNIP, KLRG1, SLAMF1, IL2RB, KLRD1, SPCS1, RPL13A, RAB31, EIF2S3, RHOB, MT2A, ERN1, SNU13, IKZF3, MT-CO3, FOSB, CORO1B, STK17A, RCAN3, TNF, ACTB, INPP5D, RPS4X, LTB, EVL, CD1C, SH2D1A, SRSF4, PPA1, NUCLEOLIN, CCT5, GZMH, CD63, SH3BGRL3, C12orf57, SRPRA, RPA2, CLEC10A, CTSA, PGK1, EEF1B2, CD48, METTL9, KLRC1, PTP4A2, HLA-DMB, TRA2B, EEF1G, HERPUD1, RPL21, TCF7, MYL12B, CD40LG, C1QA, HCST, NOSIP, ARIH1, PCBP1, CD69, TRAF3IP3, DGKA, RPL9, SRGN, RPL7, HLA-DPB1, HNRNPA2B1, HLA-DRB5, SMCHD1, RPL19, JUN, MEF2C, EIF3F, RPL39, EIF5, TUBA1B, NR4A2, FGFR1OP2, TMEM123, CD74, COMMD6, TYMP, RABAC1, CCR7, C1QBP, TMA7, SYNE1, LEF1, IMPDH2, EIF3L, CD99, GRN, RPL26, GIMAP7, LAT, MRPS21, RPL37, NFKBIZ, MATK, PASK, PTGER2, CMC1, NUCB1, MAF1, UBC, TMEM219, RPS2, GZMB, ZFP36L2, TGFBR3, LSP1, MT-ND2, EIF2A, PFN1, LDLRAP1, GPR183, HLA-DRA, TNFRSF25, SELPLG, PRDX1, ST13, CD8A, HLA-DPA1, APOE, RPL10A, RSL1D1, RPL3, HLA-DQA1, CD52, HCLS1, RNASET2, ITGA4, ACTG1, PTPN6, CD53, TLE4, SPI1, GDI1, MZT2B, AIF1, EIF3H, CCNL1, H4C3, TNFRSF4, KRAS, RPL36, MAL, FCMR, FYN, RPL32, ATP5MK, CSDE1, LDHB, DNAJB1, ICAM2, SLC25A39, CTSH, SELL, DENR, CD247, NOP53, NSMCE1
Column: 41590_2025_2412_MOESM12_ESM.xlsx-DGE_top_genes_per_cluster-gene

Paper: PMC12956596 (part 2 of 2)
